Paper: PMC6560887
Gene lists read by software from the paper's tables and supplementary files (Rummagene). Names were converted to human gene symbols, whatever the organism studied; row order is not kept.

Column: 13148_2019_679_MOESM17_ESM.xlsx-Primer_qPCR-Primer_Name_HGNC_gene_name
Caption: with ∆∆Ct method for relative quantifications. Primer sequences are enclosed in the Additional file **17**  Table S4. Primers for qPCR. (XLSX 13 kb)
Genes (9): GUSB, HEPACAM, KCNA5, KCNJ3, KCNN3, NPPA, NR2F2, PITX2, SLN
